Paper: PMC7253469
Source: Rummagene, which extracts columns of genes from supplementary tables. Genes are given as human symbols even where the study used another organism, and not in the table's order.

Column: 41467_2020_16454_MOESM11_ESM.xlsx-Fig_3g-Gene_symbol
Genes (10): EGR1, BMP10, ZAN, PLAC8, NELL1, BMP1, PZP, MMP17, STX5, FAS
